Paper: PMC11576178
Source: Rummagene, which extracts columns of genes from supplementary tables. Genes are given as human symbols even where the study used another organism, and not in the table's order.

Column: Table1.xlsx-Table_S1-Supplementary_Table_1_493_hypoxia-related_genes_and_284_lactate-related_genes
Genes (725): AARS2 ABCB1 ACAD9 ACAT1 ACAT2 ACKR3 ACOT7 ACTN3 ADAMTS13 ADM ADORA2B AGK AIFM1 AJUBA AK2 AK3 AK4 AKAP12 ALDH1A1 ALDH1A3 ALDH7A1 ALDOA ALDOB ALDOC AMPD3 ANG ANGPT1 ANGPT2 ANGPTL4 ANKRD37 ANKZF1 ANLN ANXA1 ANXA2 ANXA5 APEX1 ARHGAP5 ARNT ARSL ART1 ATAD3A ATF3 ATP5F1D ATP5F1E ATP7A ATPAF2 B3GALT6 B4GALNT2 BACE2 BATF3 BCAN BCKDHA BCKDHB BCL2 BCL2L1 BCL2L2 BCS1L BGN BHLHE40 BHLHE41 BIK BIRC2 BNIP3 BNIP3L BOLA3 BPI BRS3 BTG1 C1QBP CA12 CA5A CA9 CALD1 CAMKMT CARS2 CASP6 CAV1 CAVIN1 CAVIN3 CCL2 CCN1 CCN2 CCN5 CCNG2 CCT6A CD99 CDKN1A CDKN1B CDKN1C CDKN3 CHCHD10 CHCHD2 CHST2 CHST3 CITED2 CLK1 CLPB CNOT7 COA6 COA8 COL4A5 COL5A1 COL5A2 COL5A3 COQ2 COQ4 COQ8A COQ9 CORO1C COX10 COX14 COX15 COX16 COX20 COX4I1 COX5A COX6A2 COX6B1 COX8A COXFA4 CP CREBBP CSRP2 CTSD CTSV CUL2 CXCL12 CXCL8 CXCR1 CXCR2 CXCR4 CYC1 CYP27A1 DARS2 DBT DCN DDIT3 DDIT4 DGUOK DKC1 DLAT DLD DNAJC19 DNM1L DPYSL4 DR1 DTNA DUSP1 EARS2 ECHS1 EDN1 EDN2 EFNA1 EFNA3 EGF EGFR EGLN1 EGLN2 EGLN3 EGR1 EIF4A3 ELAC2 ELF3 ELL2 ELOB ELOC ENG ENO1 ENO2 ENO3 ENPEP EP300 EPAS1 EPO ERO1A ERRFI1 ESRP1 ETHE1 ETS1 EXT1 F3 FABP5 FAM162A FARS2 FASTKD2 FBP1 FBXL4 FDX2 FGF2 FGF3 FH FKBP4 FLT1 FN1 FOS FOSL2 FOXO3 FOXRED1 FTL G6PC1 GAA GALK1 GAPDH GAPDHS GATB GATC GATM GBE1 GCK GCNT2 GFER GFM1 GFM2 GLRX GOT2 GPC1 GPC3 GPC4 GPI GPRC5A GRHPR GTPBP3 GYS1 GYS2 HACL2 HADH HADHA HADHB HAGH HAP1 HAS1 HBP1 HDAC1 HDAC9 HDLBP HERC3 HERPUD1 HEXA HGF HIBCH HIF1A HIF1AN HIF3A HIGD1A HILPDA HK1 HK2 HLA-DQB1 HMGCL HMOX1 HMOX2 HOXB9 HPDL HS3ST1 HS6ST2 HSD17B10 HSPA5 HSPD1 HSPH1 HTRA2 HYOU1 IBA57 ICAM1 ID2 IDS IER3 IFI27 IGF2 IGFBP1 IGFBP2 IGFBP3 IGFBP5 IL6 INHA INSIG1 IRF6 IRS2 ISCA1 ISCU ISG20 ITGA5 JMJD6 JUN KARS1 KDELR3 KDM3A KDR KIF20A KIF4A KIF5A KLF6 KLF7 KLHL24 KRT14 KRT18 KRT19 L1CAM LALBA LARGE1 LARS1 LARS2 LDHA LDHAL6B LDHB LDHC LDHD LEP LGALS1 LIAS LIMD1 LIPT1 LIPT2 LONP1 LOX LRP1 LRP8 LRPPRC LRRC42 LXN LYRM4 LYRM7 MAD2L2 MAFF MAP3K1 MAP4 MAP7D1 MCTS1 MDH2 MECP2 MET MICOS13 MIF MIPEP MLYCD MMP13 MMP2 MMP7 MPC1 MPI MPV17 MRGBP MRPL12 MRPL13 MRPL15 MRPL3 MRPL44 MRPS14 MRPS16 MRPS17 MRPS22 MRPS28 MRPS34 MRPS7 MT-ATP6 MT-CO1 MT-CO2 MT-CO3 MT-CYB MT-ND1 MT-ND2 MT-ND3 MT-ND4 MT-ND5 MT-ND6 MT1E MT2A MTFMT MTO1 MTRFR MUC1 MXI1 MYH9 NADK2 NAGK NARS2 NAXE NCAN NDRG1 NDST1 NDST2 NDUFA1 NDUFA10 NDUFA11 NDUFA12 NDUFA13 NDUFA2 NDUFA6 NDUFA8 NDUFA9 NDUFAF1 NDUFAF2 NDUFAF3 NDUFAF4 NDUFAF5 NDUFAF6 NDUFAF8 NDUFB10 NDUFB11 NDUFB3 NDUFB8 NDUFB9 NDUFC2 NDUFS1 NDUFS2 NDUFS3 NDUFS4 NDUFS6 NDUFS7 NDUFS8 NDUFV1 NDUFV2 NEDD4L NFIL3 NFKB1 NFKB2 NFS1 NFU1 NGLY1 NOCT NOS1 NOS2 NOS3 NR3C1 NR4A1 NSG1 NT5E NUBPL OCRL ODC1 OGDH P4HA1 P4HA2 PAICS PAM PARK7 PC PCCA PCCB PCK1 PDGFA PDGFB PDHA1 PDHB PDHX PDK1 PDK3 PDP1 PDSS1 PDSS2 PER2 PET100 PET117 PFKFB1 PFKFB2 PFKFB3 PFKFB4 PFKL PFKP PGAM1 PGAM2 PGF PGK1 PGK2 PGM1 PGM2 PHKA2 PHKG1 PHKG2 PIM1 PIM2 PITRM1 PKLR PKM PKP1 PLAC8 PLAU PLAUR PLIN2 PLOD2 PLPBP PMPCA PMPCB PNKD PNN PNP PNPLA8 PNPO PNPT1 PNRC1 POLG POLG2 POLM PPARA PPARGC1A PPAT PPFIA4 PPM1B PPP1R15A PPP1R3C PRDX5 PREPL PRKCA PROK1 PRPS1 PSMA1 PSMA2 PSMA3 PSMA4 PSMA5 PSMA6 PSMA7 PSMA8 PSMB1 PSMB10 PSMB11 PSMB2 PSMB3 PSMB4 PSMB5 PSMB6 PSMB7 PSMB8 PSMB9 PSMC1 PSMC2 PSMC3 PSMC4 PSMC5 PSMC6 PSMD1 PSMD10 PSMD11 PSMD12 PSMD13 PSMD14 PSMD2 PSMD3 PSMD4 PSMD5 PSMD6 PSMD7 PSMD8 PSMD9 PSME1 PSME2 PSME3 PSME4 PSMF1 PSRC1 PTGS1 PTGS2 PUS1 PYGL PYGM QRSL1 QSOX1 RARS1 RARS2 RBPJ RBX1 RELA RIOK3 RMND1 RNASEH1 RNASEL RORA RP1 RPL36A RPS27A RRAGD RRM2B RRP9 RYR1 S100A4 SAP30 SAT1 SCARB1 SCO1 SCO2 SDC2 SDC3 SDC4 SDHA SDHB SDHD SEC61G SELENBP1 SEM1 SERAC1 SERPINB2 SERPINE1 SFXN4 SGSM2 SHCBP1 SIAH2 SIN3A SIRPA SLC13A5 SLC16A1 SLC16A2 SLC19A3 SLC20A1 SLC25A1 SLC25A10 SLC25A12 SLC25A13 SLC25A19 SLC25A21 SLC25A26 SLC25A3 SLC25A32 SLC25A4 SLC25A42 SLC2A1 SLC2A3 SLC2A5 SLC37A4 SLC3A1 SLC3A2 SLC6A16 SLC6A6 SLC6A8 SLC7A7 SOD1 SORL1 SPP1 SQOR SRPX SRSF6 STBD1 STC1 STC2 SUCLA2 SUCLG1 SULT2B1 SURF1 SYNJ1 SYT7 TACO1 TAFAZZIN TAGLN TANGO2 TARS2 TBPL1 TCEAL1 TEK TES TF TFF3 TFRC TGFA TGFB1 TGFB3 TGFBI TGM2 TH THBS1 THBS2 TIGAR TIMM17A TIMM22 TIMM50 TIMMDC1 TIPARP TK2 TKFC TKTL1 TMEM126B TMEM45A TMEM70 TNFAIP3 TP53 TPBG TPD52 TPI1 TPK1 TPST2 TRMT10C TRMT5 TRMU TRNT1 TSFM TUBA1A TUBA1C TUBB6 TUFM TWNK TXN TXN2 TXNIP TYMP UBA52 UBB UBC UBE2D1 UBE2D2 UBE2D3 UGP2 UMPS UQCC3 UQCRB UQCRC2 UQCRFS1 UQCRQ USP18 UTP11 VEGFA VEGFB VEGFC VHL VIM VLDLR VPS11 WARS2 WSB1 WTIP XPNPEP1 XRCC5 XRCC6 YARS1 YARS2 YKT6 ZFP36 ZNF292 ZNRD2

Column: Table1.xlsx-Table_S2-Supplementary_Table_2_Univariate_Cox_regression_analysis_of_51_DEGs_with_statistically_difference
Genes (51): ACAT1 AK3 ALDH1A1 ANKRD37 ANKZF1 ANXA5 BNIP3 CALD1 CASP6 CLK1 COL5A2 COX10 COX6A2 CXCL12 EGLN1 FAM162A HILPDA HMOX1 HSD17B10 ID2 LGALS1 LOX MAFF MLYCD MYH9 NDUFB9 NDUFV1 OGDH P4HA1 PCCB PFKFB2 PFKFB3 PGAM1 PGF PPFIA4 PSMD10 PYGM RBPJ SAP30 SDC3 SFXN4 SLC7A7 SQOR STC2 TAGLN TES TIMM50 TUBA1A TUBB6 UQCRB VEGFA
